Paper: PMC9376070 (part 4 of 4)
Source: Rummagene, which extracts columns of genes from supplementary tables. Genes are given as human symbols even where the study used another organism, and not in the table's order.

Column: 41419_2022_5157_MOESM16_ESM.xlsx-Sheet1-Unnamed_2
Caption: biotinylated sense and anti-sense CYTOR transcripts to identify potential CYTOR-binding proteins in HN6 and Cal**2**  Supplementary Table 2
Genes (7): UBA52, HNRNPD, GTF2F1, GTF3C4, LOC102724594, RBM17, HNRNPC
